Gene lists read by software from the paper's tables and supplementary files (Rummagene). Names were converted to human gene symbols, whatever the organism studied; row order is not kept.

Genes (1737): CYLD, PRDX6, STX10, IFIT2, TLR4, KDM2A, STAT6, CRIP1, BOD1L1, IL6R, SLA, SPOCK2, TMEM127, COLGALT1, CDC25B, PPP1R2, PRKACB, TLN1, RGS10, BST1, CMTM3, H1-10, DNAJC8, CD1D, PTK2B, TMEM147, DUSP6, RALB, PTBP1, ARPP19, GRINA, FOXO1, GRB2, VASP, EPB41, SYNGR2, ZFP36L1, CALR, MEGF9, IFNAR1, PRKACA, RASSF5, FCMR, PTDSS1, NAPA, RTF1, MAP3K1, MICU1, CCDC88B, CD5, RRBP1, COXFA4, DEF6, ENY2, AAK1, ACIN1, LMF2, NIBAN1, GRN, SIGIRR, CDA, PTMA, SPG21, PLIN3, TRA2B, IGBP1, LILRA6, MRFAP1, PSMF1, RPS13, FOXO3, UBE2G2, CALM1, STK10, ARPC3, RNF166, EVI2B, CD53, EIF5, RPS20, LAMTOR1, RAB29, GIMAP8, CD3D, TSPAN32, CIAO2B, HUWE1, AP2S1, CEBPA, RHOC, CD81, LBR, AP3D1, RSBN1L, STXBP2, SIGLEC1, GYPC, VSIG4, PRF1, EIF3I, LCP2, RPL29, FBH1, AUP1, RAN, FCGR2A, NMI, SNAP23, MYD88, GSTO1, RPN2, PPP2R1A, HK1, RPS25, NAPRT, NUCKS1, LILRA2, ADD3, GOLGA7, DYNLT1, PARP10, RNF44, KIAA0930, WDR82, RAB27A, IMPA2, RNPEP, CHMP2A, U2AF2, ACTR1A, BASP1, ATP5MC1, POLE4, ILF3, PSENEN, CREBBP, ARAP1, RAP1A, IRF3, HEBP2, IFNGR1, GBP5, NDUFB4, EFHD2, SATB1, TMEM109, HSP90AA1, PIP4K2A, ALAS2, IL2RB, PRCP, YBX3, PTPRC, RBM25, TMC6, NDUFAF3, ANP32B, HLA-DQA1, MSN, ZYX, EIF4EBP2, PFN1, IFI6, UNC13D, DRAP1, CAMK1D, CHCHD10, NLRC5, GTF3A, CD8A, CFD, CNTRL, MS4A1, BPTF, PHB1, PLAAT4, ACTR3, EZR, DPM3, TUFM, CD68, HIPK3, LIMD2, CLTC, TBXAS1, MRPL51, NIPBL, STAT2, SEM1, CFP, YBX1, ARL4C, LRRC25, UBE2J1, HSPB1, ST13, UBE2D3, PLAC8, STX16, CCM2, HSH2D, MAP2K2, MICOS10, ZBTB7A, DTX3L, MRPL54, LGALS9, ARIH2, RSL24D1, SLCO3A1, IKZF1, SLC31A2, NOP10, LILRB1, UBA1, CARD11, FOXN3, UBR4, FBXO6, IFIT1, HK3, LAT2, CDKN2D, CISD3, SERF2, FKBP2, CMTM6, TRAPPC5, CLTA, EXOC7, SEC11A, ARHGEF1, RIPOR2, CD48, NR3C1, COX5B, SPI1, DCK, FCGRT, NDUFB11, SNX17, ARF1, RGS19, RPS3A, PTPN6, HIGD2A, FKBP8, PPP6R1, TXN, BZW1, LCK, CCR7, STAT5A, COPE, RIN3, DYSF, STING1, TYK2, GDI1, MOB1A, TXNIP, TBC1D10C, ANXA5, IL7R, HBA1, ROMO1, USF2, MAP3K11, PRKD2, TIAL1, SH3KBP1, MS4A6A, ATP2A3, TAOK3, SMG1, RELT, ATP5PF, RAD23A, CAPN2, OS9, MDFIC, S100A11, ZNF467, PLP2, MARCKS, ALOX5, NMT1, RILPL2, PGK1, IRF5, PDCD5, DAP, PCED1B, RAB11FIP1, MAP3K3, FGL2, PREX1, BNIP3L, MPEG1, ADAP2, RPL23A, SNRPE, LAMTOR2, RPL38, RNF149, MKRN1, REEP5, RPSA, FUS, MRPL23, OCIAD2, CD3G, COX17, SMAP2, CTSS, SNRNP200, SETX, RETN, PF4, SHKBP1, CMPK1, LITAF, ATP5PD, STK17A, ANXA6, VSIR, VAV1, GNAS, NSD1, FBXO7, PRPF40A, GUK1, BIRC3, PPBP, VHL, AKAP9, ATP5F1C, IL16, DYNLL1, ATP5ME, TREM1, ETHE1, SKAP2, BRI3, MIF, TRAPPC1, IGLL5, S1PR1, PIK3R1, LARP1, HOPX, MLXIP, CLK1, SNRPD2, VAMP8, ARL6IP1, SRSF2, BLOC1S1, ST6GAL1, EIF2S2, TCF7, ARPC5, CAP1, PSMB10, ATP6V1F, RIOK3, TGFB1, ATP6V0D1, CST7, XPO6, MMP24OS, EGR1, EMP3, NUB1, EIF2AK1, CYTH4, SEC61B, CR1, IQSEC1, ZKSCAN1, C5AR1, TPP1, ZC3HAV1, CD27, RPL35, AP1M1, PVRIG, EMILIN2, ATRX, CCND2, CD14, PPP4C, SUPT5H, RPL7, EIF4G2, PLEC, MFSD1, ITGB1, CCT4, OSCAR, PECAM1, HCST, SF3A1, ST3GAL1, SLC7A7, TPI1, RNF145, SEC61G, STARD7, SUPT4H1, ALOX5AP, TC2N, KAT6A, ESYT1, H2AZ1, ARHGAP26, CKLF, ARHGEF18, ABHD17A, GM2A, RASSF4, SPOP, EDF1, GNL3L, PTPN2, KRTCAP2, SOD1, HAGH, COTL1, PRRC2B, GAPDH, NKIRAS2, LBH, TERF2IP, OASL, LSM10, ARHGAP4, NKG7, VDAC2, TCEA1, IFI27, HPCAL1, NBEAL2, SAP18, GIMAP4, HSBP1, SCPEP1, SH3BGRL, SORL1, APOBEC3G, NFKBIA, SSR4, CYC1, TRIM56, RHOA, ASAH1, MAPK14, RPL34, CHD2, UBALD2, TRIM28, RASA3, UBB, GDI2, HADHA, SON, APMAP, TYROBP, MTDH, BTN3A1, TIPE2, PRRG4, TMX4, CDC123, SEC11C, NAP1L4, CD79B, CD55, PNISR, CDC42SE2, NFIC, LSM7, HSPA9, TPD52L2, ITGA4, GBP4, JADE2, LIMS1, MZT2A, IL17RA, ZDHHC7, STOM, COPS9, R3HDM4, PTEN, PIM3, WDR6, LSM14A, PA2G4, YWHAZ, NFAM1, TIMP1, NUCLEOLIN, GZMB, FLOT2, TMEM205, RAP2B, ITGAM, ARHGAP45, CCT5, ADD1, CD3E, AGFG1, UQCRFS1, DDX24, TWF2, OSBPL8, RESF1, VAMP5, DECR1, ARGLU1, MZB1, RBMS1, NPM1, BCKDK, SHTN1, BET1L, SPTAN1, BRD3, FES, PRDX5, WARS1, SOD2, PLD3, PRELID1, CTSB, ATG16L2, DENND4B, ARRB2, CASP4, TMT1A, HINT1, RBM3, LDLRAP1, ARHGAP25, ATP5MC2, NOP53, JAK1, GLIPR2, BTG1, ATP5PB, SECTM1, APRT, SSB, ATP2B4, ATRAID, NAP1L1, MNDA, CTCF, HERPUD1, SEL1L3, PKN1, MYO1G, TMEM248, RPL12, SCAND1, TXNDC11, SHISA5, RNASEH2C, GNAI2, OAZ1, GNG2, SELL, TACC3, COMT, UQCRH, PFKL, IL32, RPL6, SLAMF6, CD6, PTAFR, ISCU, ESYT2, ARHGEF3, ARL6IP5, KCNE3, FKBP15, CPPED1, ANAPC15, COX8A, SCP2, FURIN, RPS14, ATG3, IFI30, RAB31, ICAM3, ATXN2L, H1-3, COX7A2, S100A9, MZT2B, TSPO, EIF3J, TNFRSF1A, JPT1, H1-4, EEF1A1, ACADVL, SEMA4A, ETFB, ITGAL, ARPC5L, SULT1A1, SLFN5, P4HB, ACTN4, CKAP4, LYAR, CD300E, BAZ2A, SSR3, PTPN18, CTDSP1, GSR, NAGA, ATP1B3, RPL27, HNRNPK, GABARAP, POLR1D, PML, CLU, TRIM22, INPP5D, RNF213, BTN3A2, KLF13, NDUFA6, TNFRSF14, LAT, ZNF385A, TYMP, DNAJC4, GZMH, LRRFIP1, RELA, PPP1R7, OAS1, PAG1, MOB3A, COPZ1, BCL9L, TUBA4A, POMP, RUNX3, SLC25A39, ACTN1, PFDN1, NDUFC2, RPL32, TUBA1A, LTA4H, BSG, RAB37, MRFAP1L1, LAMTOR5, SH3BGRL3, DIP2A, DOK2, PLXDC2, SELENOK, CERS2, SUB1, APOL1, MGAT4A, NAGK, FKBP11, CST3, UHMK1, EHD1, YWHAE, MANF, DDT, BST2, SMARCA2, TGFBR2, FCGR3A, ATP5F1B, PPP1CB, XAF1, NUMA1, FTL, HM13, S100A10, SPATA13, EMB, GZMK, CD7, TMBIM4, MAL, PPIA, KDELR1, ADAM8, LDHA, ACAA1, JMJD1C, LRP1, PARP8, CPVL, RNH1, SP110, PILRA, RNASEH2B, SRSF7, COX7C, BUD31, NUCB1, CELF2, COX7B, RBM5, MSRB1, S100A6, UXT, JUNB, LRPAP1, TCF25, OAS3, CCNL1, GCA, CD247, MRPL53, ISG20, EIF2AK2, PSME1, PDXK, CDC42EP3, IGF2R, RABAC1, MX2, EIF4B, LY6E, LPXN, EIF5B, ABTB1, SERPINB6, ACTG1, RPA2, CAST, LIME1, TMC8, MYCBP2, CCT2, CD93, NDUFB9, FUBP1, RPS6KA3, PSMA5, TNFSF10, EIF4H, IMP3, IGSF6, OST4, TCL1A, AP5B1, EHBP1L1, DDX18, ADGRG1, MRTFA, TPM3, RFLNB, ZEB2, FYB1, RNF125, CD33, CALCOCO2, SELENOH, UBA7, RPL9, RPS26, ITPK1, PIK3IP1, WSB1, SRSF9, GPS2, GLRX, LGALS1, IFIT3, RPL3, ATF4, CISH, FLI1, LEPROT, ITM2A, STAT1, RPS27A, UQCRB, SIPA1, SLC38A10, IFITM2, KARS1, THRAP3, FPR1, RTN3, P2RX5, UBA52, KMT2C, UBE2L3, CCL4, CTNNA1, TRABD, NDUFA13, FCER1G, CX3CR1, GAS7, OGA, SIGLEC10, EIF3H, NFATC3, MS4A7, GNPTG, POLR2J, DDX6, STAT3, SYTL1, MIDN, PSME2, CSTA, RPL31, YPEL5, PTPRE, HERC1, TCN2, CDC42SE1, GIMAP1, MAP7D1, HMGB1, SUGP2, RPL36AL, GPX1, MRPL52, FAM120A, CYBA, XRCC5, RNF7, SLC2A6, MAPKAPK3, LSM6, RPS27, GLTP, JUND, TNK2, AIP, MAX, CCT8, STK38, UBE2Q1, IKZF3, SRSF11, ATP6V1G1, MAPK1, HBB, SIGLEC14, RPL23, EIF3F, SQSTM1, MICAL1, UBAC2, ATP6V0B, OTULINL, CTSD, EIF2A, FOXP1, RPS4Y1, RPL17, USP15, RNF181, IRF1, MAP2K3, CHST15, AOAH, TRAM1, NDUFB8, IFITM3, PYCARD, NCF4, NHP2, RPS29, ICAM2, LILRB2, LILRB4, DGKD, APOBR, MCL1, RPS15A, ZNFX1, G6PD, ANXA11, NAA38, MT2A, PRKAR1A, CHURC1, MAFB, EID1, DEGS1, RPL10A, TALDO1, LAMTOR4, EVL, IMPDH1, HSP90B1, SMIM14, KLF2, PTPN4, BCL11B, MAP1LC3B, CD52, CD47, S100A8, ARF6, CD22, HSPA5, DPP7, ACSL1, CD4, TBL1X, PIK3CD, TRAT1, BTG2, RABL6, CIRSR, PEPD, NDUFS7, ATP6V0C, NUP214, GBP2, PPT1, NRDC, PEBP1, CAPZA1, ABRACL, DDX17, RAP1B, EEF1G, PPIB, PSAP, RNPS1, TMEM259, S100A4, PARK7, TLE3, HERPUD2, DAZAP2, ATP5F1D, EEF2, RGS14, TAGAP, SLAMF7, H1-2, COMMD9, TRIM25, TMSB4X, DICER1, EIF3G, FKBP5, PACS1, CWC15, PSMB6, SSR1, SLC11A1, SUMO2, RHBDF2, GBP1, MYADM, PARP12, SPON2, CHCHD2, CCR2, UPF2, PSMA7, UNC93B1, FRAT2, ATF7IP, SPEN, COX6C, NXF1, MACROH2A1, SLC25A5, SLTM, GNA13, ZNHIT1, EIF4G1, HNRNPM, ATM, PTTG1IP, RAC1, ZFP36, RNF130, DDX5, LYST, DSTN, DAD1, MBNL1, NDUFA3, EAPP, ALDH2, LAIR1, PSMA2, ZDHHC18, BIN1, PARP9, NSA2, GSDMD, PARVG, RASSF1, RPS27L, PCNP, TRAF3IP3, SCIMP, SH3BP2, ABLIM1, MRPS21, SMDT1, NEDD8, COPA, RBPJ, GLUL, LILRA5, PRDX1, CIB1, GLB1, SNX27, CLEC12A, IRF2BP2, PDIA3, DAP3, PLBD1, BTF3, ATP5MG, PRKCB, TACC1, LAPTM5, TNFSF12, LGALS3, CSF3R, PCBP1, MBOAT7, PGLS, RPL24, FCER2, SCAF11, ZNF276, NFE2, FCGR3B, PSIP1, TTC3, PRDX2, MACF1, MCUB, NPC2, BCL2L1, ARL6IP4, AHNAK, SRM, NDUFB3, STK24, ORAI2, S1PR4, LACTB, TMEM176B, UGP2, ATP1A1, ANAPC5, TRAFD1, PRKX, VOPP1, ORMDL3, NDUFC1, PSMB3, STK4, ASAP1, REL, CTSH, CDK5RAP3, IRF8, PHB2, HP1BP3, MAF1, ARHGAP30, VAMP3, FGD3, RASGRP1, ANKRD11, DYNLRB1, GNG5, RAB8A, CD84, GLS, NHERF1, CD36, IL1R2, CEBPD, ATP6V0E1, FGR, PAIP2, DUSP3, ARPC2, RPS9, SYK, RNF31, FLII, CXCR4, CLEC2D, SF3A2, LRP10, EEF1B2, RAB3D, ADGRE5, DGUOK, PNRC2, PFKP, CDK2AP2, NCKAP1L, SF1, CLEC4E, CYCS, IL13RA1, COX6B1, ARF5, MIMS2, NDUFS5, TMEM167A, OAS2, ERP29, RASSF2, MAP4K4, ZBP1, BRK1, IFNGR2, TNFAIP2, CARD16, CELF1, CAMKK2, DNAJC15, UBE2L6, PKM, SYNE1, HECA, COMMD6, SIRPA, VCAN, TRPC4AP, WASF2, HDLBP, NOSIP, MPP1, EEIG1, BAG1, SRP9, ABI3, SAMD3, NDUFS6, TOMM5, SBNO1, FMNL1, KLF6, AKAP13, CD79A, MAZ, APLP2, AGPAT3, RNASE6, ANKRD13D, SNU13, PTP4A2, MYO9B, DYNC1H1, NUP50, ARF3, BRD4, ATP6V1A, HCK, TIMM8B, METTL9, TXNDC17, WIPF1, PABPC1, BID, SDHB, OXA1L, IL10RB, RPL37, RBCK1, BLVRA, PRKCD, CDC42, JAML, NCOR1, SUN2, RNF4, ATP5F1E, SYNE2, LEF1, ARPC1A, DUSP2, FAM107B, SARAF, PDCD4, CCDC85B, GNS, PLXNC1, RAC2, HAX1, HMGN1, PPP2R5C, ADCY7, ALDH3B1, STIM1, SIRPB1, IL1RN, P2RY13, CSF1R, MIEN1, APOBEC3A, CD300A, TLR2, SFSWAP, RNF10, CCR1, MPHOSPH8, UQCRC1, HEXB, TMEM123, DAPP1, S1PR5, IDH3G, DOK3, DNAJB1, FLT3LG, SBNO2, AKR1A1, XBP1, MAPRE2, GMFG, TUBA1B, GADD45GIP1, SMCHD1, KPNB1, TAF10, TMEM219, NDUFS8, LUC7L3, PRMT2, SNF8, EIF4A2, SSBP1, ITGB7, PTGES3, FIS1, SF3B1, TRPV2, RPS4X, UFC1, ID2, TLR8, TREX1, SUMO3, RGS2, PNPLA6, TRIM44, SDCBP, SDF4, DCAF5, SNRPF, SPN, RSU1, UQCR11, NOP56, ITPKB, EPSTI1, MTMR14, NOLC1, VAMP2, GRK2, UBL5, SYNRG, MORF4L1, ZAP70, JTB, GIMAP6, JAK3, CALM2, COX14, TMEM176A, PNKD, DGKA, APOBEC3C, SERPING1, PLXNB2, VIM, CMTM7, RSAD2, RBP7, TMEM50A, HSPE1, TRMT112, ADA2, CYFIP2, DENND2D, TBC1D9B, CTSC, RNASET2, PRKDC, RBX1, SRRM2, MED15, NDUFAB1, RNF24, MAVS, ANAPC11, CARD19, NDUFA2, UBTF, TSTD1, RPS5, SSH2, RPL13A, PHC2, H2AZ2, GRK3, RASGRP2, KLRD1, IFITM1, ERH, ERGIC3, GSPT1, YPEL3, POLR2F, MTHFR, S100A12, ATP5PO, AKIRIN1, UBXN6, MGST3, AP1G2, ACAA2, HMGB2, DDX23, PLAUR, MAT2B, ARHGAP15, UTRN, KLRB1, RPL26, CD2, MAPKAPK2, LY86, RPL36, BLCAP, TIMP2, HADHB, MBD2, FLNA, CTDNEP1, DHRS7, PPDPF, SERP1, ZNF106, TRIM38, DOCK8, SSBP4, ALKBH5, LTBR, RHOG, MAP4K1, EMC4, ETS1, PRKCSH, PPP1R9B, CASP1, PRDM2, ANKRD12, ANXA1, CYBB, GPR155, SNRPD3, SKAP1, RPL14, UPP1, CNPY3, CSTB, LILRB3, IER2, NACA, HNRNPH1, RPS23, ITGB2, CRTAP, EIF3K, ISG15, CAPN1, POLD4, GIMAP2, SH3BP5, HLA-DRB5, ACTR2, MX1, RPS3, LDB1, GZMA, SRGN, SLC16A3, CD8B, ANPEP, LPCAT1, KDM5A, ARPC1B, TMPO, FCN1, PPM1K, ANXA2, NUDT16, FAM32A, AP1S2, CYB561A3, RAB10, PDIA4, ACAP1, LYL1, RASAL3, KTN1, TMSB10, WDR83OS, HNRNPA1, FBXL5, RPN1, ADAR, RAB24, CD37, PGD, SAMD9L, RHOF, RPS6, NDUFA7, PARP14, HELZ2, SFPQ, NDUFA1, IFI35, CD38, SERPINB1, TOMM6, TXN2, CFLAR, FGFBP2, ARRB1, ATP5IF1, SH3BP1, NCOA4, HNRNPU, PAK1, ERAP2, TNFRSF1B, RNASE2, CTSW, MYO1F, EIF3E, ALKBH7, ELOB, EIF3L, TM9SF4, CYTH1, TM9SF2, EIF2S3, SP100, FERMT3, TSC22D3, HMGA1, TRIOBP, KCTD12, SPTLC2, YWHAQ, MAN2B1, ALDOA, STAG2, PNRC1, SEC62, HNRNPDL, SAT2, CLSTN1, ELF1, CXCR2, CCNY, HNRNPA2B1, TPR, TKT, MYDGF, NDUFB2, TOMM7, ZFP36L2, POU2AF1, RPL39, RPL30, SDHD, PPM1M, SAT1, AGTRAP, TMEM258, CAPNS1, IRF7, GABARAPL2, MRPL41, APOL6, MGST1, TNFAIP8, SLC2A3, NKTR, MBP, LCP1, NDFIP1, EVI2A, ARHGDIB, TLE5, CAB39, PNN, HOOK3, MVP, SSBP3, GAA, CREG1, KLF3, COX6A1, PIN1, TGFBI, VPS13C, IFI27L2, SET, RXRA, PRAM1, APOL3, GNB2, FKBP1A, DBI, LSP1, FBL, PLEK, SLC15A3, OGFRL1, PRRC2C, NUP210, PLCB2, KCNA3, SEMA4B, RCSD1, HNRNPF, CDKN1B, DENND1C, SYVN1, KMT2E, PCM1, SNX10, FTH1, RPL4, GLIPR1, FFAR2, PSMB4, PRDX3, PSMD7, H4C3, TNRC6B, PDAP1, RBL2, SNRPG, CIRBP, CSNK1G2, LGALS3BP, RPL22, UQCRQ, NRGN, UBXN4, ATP5MF, FCGR1A, MAP2K1, SRSF5, DUSP1, PCBP2, CEBPB, MCEMP1, LYN, SPCS3, HSPA8, GSTP1, PRKCH, MLX, RCC2, RPL18A, CHD3, IL27RA, SDHA, CAT, VMP1, SPCS2, OAZ2, RPS7, RPL41, RAD21, FOS, IDH3B, GNLY, MYL12A, KIAA0319L, TESC, PLEKHA2, QKI, SQOR, NFATC2, MAPK3, LEPROTL1, NUP62, LAMP1, GSTK1, BAZ1A, HPS1, SNRPB2, CD63, TOB1, VAPA, BCAP31, CPNE1, TPM4, CNP, COX7A2L, XIAP, ASCC2, HMOX1, PSD4, CD96, CTSA, MYH9, PPP4R3B, BLVRB, POU2F2, DPYD, PIM2, SNRNP70, LDHB, RPL36A, IRAK1, CD163, SLC25A37, TNFSF13B, CIDEB, MGAT1, PHPT1, SF3B5, IL2RG, TMA7, NDUFA11, GPX4, STAB1, PLEKHO1, DNMT1, GUCD1, SF3B6, SORT1, ITGAX, IL4R, TAGLN2, THEMIS2, PTPRCAP, AKNA, GNB1, HVCN1, SKP1, MRPL57, RPL5, MYL12B, WAS, PTBP3, MRPS34, LASP1, UCP2, BCL2, SRP14, PET100, EIF5A, SERPINA1, ADIPOR1, SELENOW, RNPEPL1, MATK, GPR183, TCIRG1, CYP20A1, CLEC2B, COX5A, SNX5, GIMAP7, MTPN, CAPG, CTSZ, KMT2A, NDUFA12, PSMB7, TAX1BP1, SLC38A1, GMIP, LMO2, COX4I1, MLLT6, SH2D3C, ABHD2, CD74, IFI44L, CSNK1D, LILRA1, CARS2, HBA2, LGALS2, LYZ, JCHAIN, CORO1A, UQCR10, SCO2, CLEC7A, CCL5, TMEM256, CHP1, SEMA4D, TBCA, PBXIP1, POLR2L, NDUFB10, NCF2, NINJ1, HDGF
Column: mmc3.xlsx-Sheet1-Unnamed_7; mmc4.xlsx-day_feature-gene

Genes (379): CD7, CD3E, ATP5ME, CYBB, PSMB3, S100A12, TRAPPC5, TBC1D10C, FCGRT, SPOCK2, PRKCB, EIF5A, ARRB2, CR2, CD81, EZR, CPPED1, CDC42SE2, RNASET2, CYBA, EIF4A2, FLT3LG, APLP2, NOP10, PTPRCAP, CRTAP, CCL5, CNPY3, CEBPB, IL17RA, S100A6, HCK, S100A4, CFP, MGAT1, CTSB, AKAP13, PRELID1, METTL9, LILRB3, AGTRAP, ZNF106, TMEM176B, PILRA, GDI2, NUP214, GNB2, ITGA2B, GRINA, VIM, MZT2B, HSP90AA1, CAPNS1, MNDA, LRRC25, KLF2, RBM3, TXN, CELF2, RGS19, MT2A, ACTR3, GNG5, DDX17, SP110, HBB, MLLT6, LDHB, TMC8, EVL, S100A10, SRGN, ZFP36L2, RPL6, CDC42EP3, EIF4B, PLP2, MPEG1, JAK1, SUN2, TIMP2, GAPDH, TGFB1, CTDNEP1, SYNGR2, SARAF, EVI2B, CD4, TKT, TPI1, MTPN, CAPG, NKG7, LAMP1, SRRM2, ZYX, LIME1, IL32, EEF1A1, INPP5D, IFNGR2, OAS2, LBH, CEBPD, TYMP, CSTB, CXCR4, LITAF, MSN, PGD, LGALS9, LTA4H, GLRX, RPL36A, PSAP, MRPS21, POLR2L, HADHA, FCER1G, TOMM7, ATP5F1E, S100A9, ANXA5, FKBP5, NOP53, GZMA, PLEKHO1, VAMP5, FTL, CD3D, TIMP1, COX8A, SLFN5, EEF2, EIF4G2, GNS, CD36, PIK3IP1, SH3BGRL, NUCLEOLIN, SERPINA1, CHMP2A, IL7R, GBP2, TMEM258, GSTP1, WIPF1, THEMIS2, PRKCSH, SERPINA11, IKZF1, HMGB1, SKP1, MIF, FPR1, ATP6V0C, LYN, NAP1L1, FERMT3, CTSW, GRK2, SERPINB1, RPL7, PPDPF, ATP6V0D1, NPC2, SRSF5, THBD, HMGB2, MYL12A, STXBP2, IL16, RPL39, DDX5, HNRNPA1, ASAH1, CTSC, RPL22, NCF2, IFITM1, MYH9, CD247, RBL2, EIF3E, ARL6IP5, ARPC3, MAN2B1, GTF3A, TNFRSF1B, AHNAK, CRIP1, RUNX3, TALDO1, SCPEP1, TMEM176A, RPS26, MACROH2A1, BLOC1S1, RNF130, PNRC1, TSPO, ISG15, MX1, LIMD2, RAB31, COTL1, ARPC1B, GBP4, CHCHD10, CARD16, HNRNPM, IRF7, CYFIP2, CD14, STAT1, STK10, CYTH1, RGS2, MSRB1, ELOB, ETS1, HNRNPA2B1, ITGAM, VCAN, OAZ1, GPX1, TLE5, SORL1, YWHAZ, DAZAP2, LY6E, CST7, NPM1, SYNE2, IL10RA, STK4, BRI3, VSIR, FKBP1A, LRP1, SF1, HBA2, FCGR2A, COX6C, H4C3, NFAM1, ID2, GRN, TPM3, TMEM123, ADD3, ANXA1, NAGK, ARHGAP45, GRB2, FGR, CTSS, EVI2A, ZFP36L1, PEBP1, HSPA8, GNLY, RPS4Y1, ARL4C, HNRNPK, RPS3A, IFI6, GIMAP1, ISG20, RAC1, FLNA, PTAFR, PKM, RASSF5, PLAC8, PECAM1, FCMR, PRF1, RHOG, GLIPR1, PCBP2, WARS1, KCNA5, CD63, IFI30, WAS, CD68, SPN, S100A8, SPI1, RPS29, ACAP1, LAMTOR1, PSME2, RNF213, ARHGEF1, GZMH, NDUFA3, TNFSF10, FTH1, SH3KBP1, LILRB2, UQCRB, HDLBP, ROMO1, FAM107B, UQCRH, PIP4K2A, LCK, APOL6, P4HB, PLEC, ATP6V0B, TGFBI, TXNIP, CAST, HBA1, CD48, CDC42, CALM1, TCF7, CTSA, DRAP1, ITGB2, PTMA, IFITM3, ABHD17A, COMMD6, SQSTM1, EIF3F, ANXA2, FCN1, SAT1, MBNL1, AP2S1, ATP5PD, PTP4A2, TPP1, PYCARD, NAPA, IRF1, BLVRB, GLIPR2, CD2, CST3, XAF1, RPL34, ANPEP, MACF1, MBD2, JAML, NHERF1, IL2RG, FGL2, SYK, RNASE2, S100A11, MS4A6A, BTG1, NSA2, UBE2L6, CLTA, IKZF3, OS9, CTSD, PLBD1, SOD2, PRRC2C, TYROBP, ALDOA, CX3CR1, LGALS1, SUMO2, NOSIP, LYZ, LY86, SET, PIM2, RPL41
Column: mmc4.xlsx-phase_feature-Unnamed_0

Genes (374): GIMAP1, RPL7, TCF7, TPP1, FCGRT, GSTP1, CFP, BTG1, DDX17, ARL4C, CDC42EP3, ZFP36L1, CD36, CD3D, SERPINA1, TALDO1, FERMT3, PLEKHO1, CPPED1, GNLY, ATP6V0B, TLE5, HSP90AA1, PTPRCAP, NAGK, RNASET2, AKAP13, PLEC, HADHA, MYH9, MS4A6A, ETS1, FGR, VIM, RBM3, ANPEP, FCER1G, UQCRB, IL16, HMGB1, WARS1, ABHD17A, MAN2B1, GRN, YWHAZ, EZR, NDUFA3, ATP5PD, RASSF5, CYBB, ELOB, PTP4A2, AGTRAP, LRP1, RNASE2, AHNAK, INPP5D, PECAM1, SORL1, FCN1, RGS2, TMEM176A, GDI2, IL10RA, IL17RA, LTA4H, LRRC25, SP110, HNRNPM, FKBP1A, TKT, STXBP2, RNF130, TMEM258, LILRB3, CLTA, IFITM3, S100A11, ANXA1, SQSTM1, FCGR2A, CNPY3, PPDPF, ROMO1, PLBD1, MNDA, NOP10, IFITM1, TSPO, NHERF1, SH3BGRL, RAC1, PNRC1, ATP6V0C, TRAPPC5, LBH, CRTAP, RPL6, PSAP, PRF1, JAK1, MX1, MIF, SPI1, TNFRSF1B, EEF1A1, BLVRB, SKP1, PTMA, LAMP1, CALM1, IKZF3, MZT2B, ADD3, RPS26, HBA2, MRPS21, ISG15, HSPA8, IL2RG, NCF2, MACROH2A1, TPM3, EIF4B, GBP2, HCK, COTL1, CTDNEP1, GNG5, STK4, FLNA, HNRNPA1, SUMO2, HNRNPK, CD81, PCBP2, TNFSF10, PTAFR, HBB, WAS, COX6C, ISG20, PIK3IP1, EEF2, CEBPB, TGFB1, ITGB2, SRGN, S100A4, ALDOA, CD48, LYZ, EIF5A, MPEG1, CRIP1, CXCR4, ARHGEF1, SYNGR2, CD247, PIP4K2A, SPOCK2, CELF2, DAZAP2, EVI2B, NAP1L1, ARPC3, ARPC1B, NSA2, SYNE2, GNB2, LAMTOR1, ARRB2, IKZF1, CYFIP2, SLFN5, OAZ1, RNF213, JAML, NPM1, FTL, SERPINB1, MSN, SF1, ZNF106, RGS19, CARD16, EVI2A, CTSB, MSRB1, ID2, LY86, LYN, SAT1, FPR1, TPI1, EIF4G2, OS9, PRRC2C, CST3, VSIR, MBD2, RUNX3, UBE2L6, FCMR, EIF3F, IL32, ATP5F1E, MACF1, FAM107B, PIM2, NUCLEOLIN, DRAP1, GZMH, IRF1, IFI30, RPL41, CAPNS1, OAS2, MTPN, THEMIS2, RHOG, GLIPR1, H4C3, SARAF, RPL22, CSTB, CD4, ANXA2, CYTH1, SOD2, HNRNPA2B1, PKM, TYMP, SCPEP1, ZFP36L2, MYL12A, PLAC8, CD7, NPC2, CTSS, FTH1, SRRM2, RPS3A, GLIPR2, VCAN, SPN, CEBPD, CD14, LDHB, UQCRH, STAT1, CTSW, AP2S1, COMMD6, APLP2, S100A6, GPX1, CTSC, FGL2, MT2A, NFAM1, EIF3E, LIMD2, APOL6, CTSD, LILRB2, GRK2, COX8A, SUN2, NOSIP, PSME2, ARL6IP5, MGAT1, TIMP2, ATP6V0D1, ITGAM, FKBP5, NKG7, CD68, LIME1, ZYX, CYBA, ATP5ME, NOP53, RPS4Y1, CCL5, CD2, RBL2, GTF3A, ASAH1, TMEM176B, S100A8, IRF7, PRKCSH, CHCHD10, RPL34, PEBP1, IFI6, TMEM123, SET, CX3CR1, GBP4, IFNGR2, PGD, RPL36A, PRELID1, PSMB3, DDX5, TBC1D10C, ANXA5, LGALS9, GLRX, LCK, STK10, CDC42SE2, CD3E, P4HB, CD63, CAPG, LGALS1, PRKCB, FLT3LG, PYCARD, S100A10, BRI3, LITAF, HBA1, SRSF5, HDLBP, TXNIP, CST7, HMGB2, WIPF1, TMC8, MLLT6, S100A12, MBNL1, TIMP1, XAF1, TXN, CHMP2A, CTSA, IL7R, GRINA, VAMP5, CDC42, SYK, PLP2, BLOC1S1, TOMM7, NUP214, ACTR3, CAST, S100A9, GRB2, EVL, TYROBP, RAB31, NAPA, LY6E, GAPDH, GZMA, POLR2L, PILRA, RPS29, ARHGAP45, TGFBI, GNS, METTL9, EIF4A2, KLF2, ACAP1, RPL39, SH3KBP1
Column: mmc4.xlsx-phase_feature-gene

Paper: PMC10952083 (part 1 of 2)
